Paper: PMC10826628
Gene lists read by software from the paper's tables and supplementary files (Rummagene). Names were converted to human gene symbols, whatever the organism studied; row order is not kept.

Column: KVIR_A_2306795_SM5082.xlsx-Sheet1-Antibody
Genes (7): CCND3, FTH1, GAPDH, GPX4, MAP1LC3A, PDLIM7, SLC7A11

Column: KVIR_A_2306795_SM5081.xlsx-28dpi_VS_3dpi_up-Input
Genes (7): CCL15, DUSP6, GATM, PRKAA1, SOAT1, THBD, UGT2B17

Column: KVIR_A_2306795_SM5081.xlsx-28dpi_VS_3dpi_down-Input
Genes (27): ADRM1, ALOX15, ARHGDIA, ARSA, ASPDH, CISH, CLTC, DYNC1H1, ERCC1, F2R, FCGR2B, GSTO2, HADHA, HYI, ISYNA1, MRPL23, NARS1, NFYC, NME2, OGDH, PLXNA2, SIVA1, SNRNP200, SPR, TRPV2, UBQLN4, VDAC3
